Paper: PMC8169068
Source: Rummagene, which extracts columns of genes from supplementary tables. Genes are given as human symbols even where the study used another organism, and not in the table's order.

Column: oncotarget-12-1110.nxml--Gene
Caption: survival pre- chemotherapy, higher BRSK2 expression was correlated to improved survival rates post treatment (**Table 2**)  Hazard ratios (HR) and associated confidence intervals (CI) comparing survival with and without systemic chemotherapy as a function of mRNA gene expression of select LKB1 downstream kinases in IHC-based breast cancer subtypes using the Kaplan–Meier estimatorGenePAK1 (226507)SIK2QSKBRSK2BRSK1
Genes (11): BRSK1, BRSK2, MARK1, MARK2, MARK3, MARK4, NUAK2, SIK1, SIK2, SNRK, STK11

Column: oncotarget-12-1110.nxml--Unnamed_0
Genes (14): BRSK1, BRSK2, CAB39, MARK1, MARK2, MARK3, MARK4, NUAK1, NUAK2, SIK1, SIK2, SIK3, SNRK, STRADA
